Paper: PMC12256885
Source: Rummagene, which extracts columns of genes from supplementary tables. Genes are given as human symbols even where the study used another organism, and not in the table's order.

Column: mmc2.xlsx-Table_S30-CLOSEST_GENES
Genes (120): ADAMTS18, ANGPT1, ANKRD1, ARHGAP24, ARID2, BACH1, BAG3, BOLL, CAMK2D, CAND2, CASQ2, CAV1, CCDC141, CDC123, CDH13, CDH2, CDIN1, CDK6, CDKN1A, CENPW, CILP, CRIM1, CTNNA3, CWC27, DEFB136, DKK1, DPP6, DPT, DSP, ERBB4, ERC2, ESRRG, FAF1, FAM13B, FHL2, FHOD3, FLNC, FNDC3B, GINS3, GPC6, HAND1, HDGFL1, HEY2, HSPB7, IGF1R, JUP, KCNA7, KCNB1, KCND3, KCNH2, KCNJ2, KCNQ1, KCNQ4, KCNRG, KLF12, LITAF, LRCH1, LSM3, MAPRE2, MEF2D, MPPED2, MYBPC3, MYH6, MYO18B, NCOA2, NEO1, NFIA, NKX2-5, NOS1AP, NRAP, NRP1, NSRP1, OBSL1, PDZRN3, PITX2, PLEC, PLPP7, PPTC7, PRDM16, PRDM6, PREP, PRKCA, PRKCZ, PXN, RBM20, RBPMS, RNF207, SCN10A, SEC11A, SENP2, SETBP1, SGIP1, SIPA1L1, SLC35F1, SNCA, SOST, SOX5, SPATS2L, SPTBN1, SSBP3, ST7, SVIL, SYNPO2L, TBX3, TCF21, THRB, TKT, TRIM63, TRPC4AP, UBE4B, USP34, VGLL2, VSTM4, VTI1A, WT1, XPO7, YIPF5, ZCCHC24, ZFPM2, ZNF572

Column: mmc2.xlsx-Table_S37-CLOSEST_GENES
Genes (43): AGAP5, ANKRD1, ARHGAP24, CAMK2D, CASQ2, CAV1, CCDC141, CDKN1A, CHPF, CWC27, DEFB136, DPT, FAAP20, GJA1, HAND1, HEY2, HSPB7, KCNH2, KCNQ1, KIAA1755, KLHL38, LITAF, LSM3, MAP1LC3A, MYBPC3, MYH7, NDRG4, NEDD4L, NFIA, NKX2-5, NOS1AP, PAM, PLCL1, PLEC, PRDM6, PRKCA, RNF207, SCN10A, SLC35F1, SOX5, SSBP3, TBX3, VGLL2
